Paper: PMC11128524
Gene lists read by software from the paper's tables and supplementary files (Rummagene). Names were converted to human gene symbols, whatever the organism studied; row order is not kept.

Column: mmc1.docx-4-Protein_name
Genes (28): CD4 ICOS ARG1 CD44 IL7R GZMB CD40 LAG3 CEACAM8 CD163 PDCD1LG2 VSIR IDO1 CD68 CD274 NCAM1 CD276 CTLA4 TNFRSF18 CD34 PTPRC SMN1 STING1 CD14 CD27 CD8A CD80 FOXP3

Column: mmc1.docx-4-Gene
Genes (40): LAG3 CD4 CD27 PTPRC GZMB FN1 CD276 CD74 FOXP3 IL2RA MS4A1 B2M NCAM1 CD14 IDO1 PDCD1LG2 TNFSF4 TNFRSF9 CTLA4 HAVCR2 CD80 PDCD1 STING1 ICOS IL7R CD34 CD44 ITGAX CD8A FAP CD163 TNFRSF18 MKI67 VSIR CEACAM8 ARG1 ACTA2 CD274 CD40 CD68
